Paper: PMC8505534
Gene lists read by software from the paper's tables and supplementary files (Rummagene). Names were converted to human gene symbols, whatever the organism studied; row order is not kept.

Column: Data_Sheet_2.docx-1-Gene
Caption: from the Fourth Hospital of Hebei Medical University were included in the present study (**Supplementary Table 1**)  Click here for additional data file
Genes (5): PSME1, GAPDH, PSME4, PSME2, PSME3
